Paper: PMC12499388
Source: Rummagene, which extracts columns of genes from supplementary tables. Genes are given as human symbols even where the study used another organism, and not in the table's order.

Column: ADVS-12-e01774-s001.docx-0-Gene
Genes (7): ACSL3, FADS2, FASN, GATA6, SCD, SLC27A1, TBP

Column: ADVS-12-e01774-s002.xlsx-Table_S1-Table_S1_Differentially_Expressed_Genes_between_wild-type_and_TET3-knockout_PANC-1_cells
Genes (1299): AACS, ABCB10, ABCB9, ABCC3, ABHD6, ABRACL, ACAD10, ACAT2, ACBD3, ACBD5, ACBD6, ACE, ACLY, ACP1, ACSL3, ACSL4, ACSS2, ACTR6, ADAM22, ADAMTS10, ADAMTS15, ADAMTS3, ADAMTSL2, ADD3, ADGRA3, ADGRG2, ADGRL3, ADIPOR1, ADORA1, ADRA1B, ADSS1, ADSS2, AFAP1L1, AGL, AGO4, AHCTF1, AIDA, ALCAM, ALDH16A1, ALDH7A1, ALDH9A1, ALDOC, ALX1, AMN1, AMOTL1, ANGEL2, ANK3, ANKK1, ANKRD12, ANKRD22, ANKRD50, ANKRD9, ANKZF1, ANPEP, ANTXR1, ANTXR2, ANXA3, AP2A1, APAF1, APPL1, ARAP2, ARAP3, ARB2A, ARF1, ARHGAP26, ARHGAP4, ARHGEF1, ARHGEF37, ARHGEF40, ARHGEF6, ARID4B, ARL4C, ARL8A, ARLN, ARMC9, ARPC5, ART5, ARV1, ARVCF, ASPM, ATAD3C, ATL3, ATP11C, ATP1B1, ATP2B1, ATP2B3, ATP2B4, ATXN3, AVL9, AVPR2, AXIN2, AXL, B3GALNT2, B3GALT1, B3GNT7, B4GALNT4, BANK1, BARX2, BAZ2B, BBC3, BBS10, BCAM, BCKDHA, BCL2L11, BCL3, BCL6, BCL9, BCORL1, BEND3, BICD1, BICRAL, BLACAT1, BLM, BLZF1, BMP5, BMP7, BMPR1B, BNIP3, BOLA2, BPNT1, BRD3, BRIP1, BRMS1L, BROX, BRWD1, BRWD3, BTD, BTNL9, C11orf86, C1QTNF12, C1QTNF6, C1orf198, C1orf226, C21orf91, C5, CACNA1G, CACNA1I, CACNG4, CACNG6, CACYBP, CALCOCO1, CALM3, CAMK1D, CAMKV, CAMSAP2, CAMTA1, CAPG, CAPN2, CAPN8, CARD8, CARHSP1, CASP14, CASP6, CASP8AP2, CBR4, CBX5, CCDC191, CCDC34, CCDC71L, CCDC77, CCDC88C, CCDC9B, CCNDBP1, CCNE2, CCNG2, CCSAP, CD109, CD24, CD46, CD47, CDC42BPA, CDC73, CDCA7L, CDH2, CDH3, CDK14, CDK18, CDK19, CDK2, CDKL2, CDKN2AIP, CDS1, CEBPZOS, CELSR3, CEMIP, CENPC, CENPF, CENPK, CENPL, CEP162, CEP350, CEP76, CFAP418, CFAP44, CGGBP1, CHD7, CHDH, CHML, CHMP2A, CHODL, CHST15, CIC, CISD2, CITED4, CKB, CLASRP, CLDN12, CLDN3, CLDN4, CLYBL, CNIH4, CNOT8, CNST, COA6, COG2, COG7, COL1A1, COL21A1, COL4A1, COL4A2, COL5A1, COL6A3, COL7A1, COP1, COQ8A, CP, CPAP, CPEB2, CPPED1, CRABP2, CRACDL, CREB3L4, CREG1, CRIP2, CRIPT, CRISPLD2, CSNK1G3, CSPG4, CSRP1, CSTF2T, CTDSPL2, CTSB, CTSF, CTSH, CTXN1, CUEDC1, CWC25, CX3CL1, CXCL1, CXXC4, CXXC5, CYBB, CYBRD1, CYP27C1, CYP2S1, CYP2U1, CYP51A1, CYTH2, DAAM1, DARS2, DBT, DCAF6, DCBLD2, DCK, DDR2, DDX59, DEGS1, DENND1B, DENND2A, DENND2B, DENND6A, DENND6B, DEPP1, DEPTOR, DESI2, DHCR7, DHRS3, DHTKD1, DHX9, DIAPH2, DIAPH3, DIO3, DIPK2A, DIXDC1, DLC1, DLK2, DLX6, DMAC2, DMPK, DNAAF10, DNAH14, DNM1, DOCK10, DOCK2, DOCK4, DOCK8, DOCK9, DOK5, DOK7, DPY19L1, DPY19L2, DPY19L4, DRC8, DRD2, DSTYK, DTL, DTWD2, DUSP9, DYNC2I2, DYRK1B, E2F7, EBP, EBPL, ECH1, EDARADD, EDEM3, EDIL3, EEIG2, EEPD1, EFEMP1, EFHD1, EFNA5, EFNB2, EFR3B, EGFL7, EGLN1, EGLN3, EIF2D, ELF3, ELFN1, ELK4, ELMOD2, EMB, EMP1, EMP3, ENAH, ENPP1, ENTREP2, EPB41L4B, EPCAM, EPHA3, EPHA4, EPHA7, EPHB4, EPHX1, EPRS1, ERCC2, ERF, ERMAP, ERMP1, ERO1B, ESCO2, ESPN, ESRP1, ESX1, ETNK1, ETS1, ETS2, ETV1, ETV6, EXD3, EXO1, EXOC8, EXOSC5, F3, FAAP100, FADS1, FADS2, FAM111B, FAM117B, FAM20B, FAM20C, FAM43A, FAM53B, FAM78B, FAR2, FARP1, FAS, FASN, FAT3, FBLN2, FBXL17, FBXO28, FDFT1, FDPS, FERMT1, FFAR4, FGD5, FGFR4, FH, FHDC1, FHOD3, FIBCD1, FIRRM, FIZ1, FLOT2, FLVCR1, FMN1, FNDC3A, FOXE1, FRAS1, FRMD6, FSCN2, FURIN, FUZ, FZD8, GAA, GALNT2, GAMT, GCA, GDA, GGNBP2, GGPS1, GIGYF1, GJA3, GLB1L2, GLCCI1, GLI3, GLRX2, GLUL, GMPR, GNAO1, GNAZ, GNB4, GNG11, GNG12, GNG2, GNG4, GNPAT, GNRH2, GORAB, GPATCH2, GPC3, GPC4, GPC6, GPIHBP1, GPR137B, GPR161, GPRIN2, GPSM2, GRHL1, GRIK2, GRIK4, GSN, GTF2I, GTF2IRD2, GUCY1A2, GUK1, GYS1, H3-3A, HADH, HAS2, HAUS4, HDAC4, HEATR1, HECTD2, HES6, HESX1, HEXD, HEXIM1, HGSNAT, HHIPL2, HILPDA, HIVEP3, HLTF, HMCN1, HMGB1, HMGB3, HMGCS1, HMGN3, HMX2, HNF4G, HNRNPU, HNRNPUL1, HOMER3, HOXC11, HOXC13, HOXD1, HOXD11, HPCAL1, HPS3, HR, HS6ST2, HSD17B11, HSD17B12, HSD17B7, HSF4, HSPA2, HTRA1, IARS2, IBA57, ICA1, ICAM4, ICAM5, IDI1, IER5, IER5L, IFITM1, IFITM10, IFNGR2, IFT38, IGFBP2, IL13RA1, IL16, IL17RB, IMP3, IMPDH1, INAFM1, INPP5B, INSIG1, INSYN2B, INTS7, IPO9, IQGAP1, IRF2BP1, IRF2BP2, ITGAE, ITGB2, ITGB4, ITGB6, ITGB8, ITPKB, IVNS1ABP, JADE1, JADE2, JPH1, JUND, KBTBD3, KCNJ2, KCNK1, KCNK3, KCNN4, KCNQ5, KCTD12, KCTD3, KDM3A, KDM4B, KDM5B, KDSR, KIAA0040, KIAA1217, KIAA1671, KIAA1958, KIF14, KIF15, KIF3A, KIF3C, KIF5C, KIFAP3, KIRREL1, KIT, KLC4, KLF11, KLF12, KLF7, KLHL12, KLHL14, KLHL17, KLHL20, KLHL24, KLHL28, KMT2A, KNTC1, KRCC1, KRT15, KRT19, L1CAM, LAG3, LAMA2, LAMA4, LARGE2, LBR, LBX2, LCA5, LCMT2, LDHA, LFNG, LGALS3, LGALS8, LGR4, LGR6, LHX1, LIFR, LIG1, LIG3, LIN7C, LIN9, LINGO1, LIPG, LIPT2, LLGL2, LMO7, LOC728743, LONRF2, LPAR1, LPAR3, LPAR6, LPCAT2, LPCAT3, LPCAT4, LPGAT1, LRFN5, LRIG3, LRRC8C, LTBP2, LTBP3, LTBP4, LYN, LYPD6, LYPLA1, LYPLAL1, LYST, LZTFL1, MACIR, MAL, MAML2, MAN1A1, MAP10, MAP2, MAP3K12, MAP3K21, MAP3K5, MAP3K6, MAP7D2, MAPKAPK2, MARCKS, MARCKSL1, MAT2A, MAT2B, MATCAP2, MCAM, MCM4, MCUR1, MDGA1, MDM4, MED12L, MED13L, MED25, MEDAG, METAP1, METTL13, MEX3A, MEX3B, MEX3D, MFSD6, MGST1, MGST3, MIA3, MICALL2, MIMS2, MIS12, MIS18BP1, MLLT6, MLPH, MMD, MMP16, MMP2, MNS1, MOSPD2, MOXD1, MPC2, MPZL1, MRAP2, MRC2, MRPL55, MRPS14, MSLN, MSMO1, MSRB3, MT1A, MTARC2, MTERF2, MTR, MTSS2, MUC16, MUC3A, MXI1, MXRA5, MXRA8, MYBL1, MYH15, MYL12A, MYLIP, MYO15B, MYO18A, MYO1B, MYO1E, MYRIP, MZF1, NAALADL2, NAB1, NACC2, NALCN, NAV1, NBEAL2, NCAM2, NECAB1, NECTIN2, NECTIN3, NEDD4, NEGR1, NEK2, NEK7, NENF, NES, NET1, NEURL1B, NFIA, NFIC, NFKBIZ, NGEF, NHSL3, NID1, NIPAL2, NIPSNAP2, NIPSNAP3A, NKX6-1, NLGN1, NMUR1, NOG, NOL4L, NOP53, NPAT, NPHP4, NPIPA9, NPNT, NR1H2, NR2F1, NR3C1, NR5A2, NREP, NRP2, NSL1, NSMCE4A, NT5DC2, NT5DC3, NTPCR, NTRK2, NUCKS1, NUDT15, NUF2, NUP133, NVL, OBSCN, OBSL1, OCEL1, ODR4, OLFML2A, OPA3, OPN3, OVOL2, OXR1, P4HA1, PACC1, PADI2, PAFAH1B2, PAFAH1B3, PALLD, PAM, PAN2, PAN3, PANK1, PAPSS2, PAQR3, PARD6B, PARN, PARP1, PBX1, PBXIP1, PCDH18, PCDH20, PCDH7, PCDHB2, PCLAF, PCMTD1, PCOLCE2, PCSK6, PDE5A, PDE6D, PDE7A, PDK1, PDP2, PDXK, PEAK1, PEG10, PER3, PFKFB3, PFKFB4, PFKL, PGBD2, PGM2L1, PHF21A, PHIP, PHLDA1, PHLDB1, PHLDB2, PIBF1, PIDD1, PIGA, PIGC, PIGN, PIH1D1, PIK3C2B, PIK3R1, PIK3R3, PIM2, PITPNC1, PITPNM2, PKIA, PLA2G6, PLA2G7, PLA2R1, PLCB3, PLEKHA1, PLEKHA7, PLK4, PLPP3, PLPPR3, PLSCR4, PLXNA2, PLXNB1, PLXNB3, PLXND1, PM20D2, PMEPA1, PNRC1, POGK, POGLUT3, POGZ, POLD1, POLE2, POLR3G, POPDC1, PPA2, PPFIA3, PPFIA4, PPFIBP1, PPM1E, PPP1R13L, PPP1R14A, PPP1R15B, PPP1R1B, PPP1R37, PPP1R9A, PPP2R2B, PPP2R5A, PPP3CA, PRDM15, PRDM8, PRDX6, PRICKLE1, PRKAA2, PRKG2, PROS1, PRPS2, PRR12, PRR7, PRRC2C, PRRT2, PSEN2, PTBP3, PTEN, PTGR3, PTGS1, PTHLH, PTMA, PTMS, PTOV1, PTPN13, PTPN14, PTPN4, PTPN6, PTPRN, PXDN, PYCR2, QARS1, QPCTL, RAB11FIP4, RAB3GAP2, RAB4A, RABGAP1L, RABIF, RABL2B, RAG1, RALGPS1, RALGPS2, RAP1GDS1, RASAL2, RASGEF1A, RBBP5, RBM34, RBM43, RBMS1, RBP1, RBP4, RC3H1, RCC2, RCCD1, RCOR2, RCOR3, RECQL5, REEP3, RESF1, RET, RFX7, RGMB, RGS17, RHOU, RIC8B, RIF1, RIMKLB, RMI2, RMND5A, RNF182, RNF187, RNF2, RNF38, RNPEP, RNPEPL1, RO60, RPS11, RPS6KA2, RPS6KC1, RPS6KL1, RRP15, RSAD1, RSBN1, RUMY1, RUMY4, RYK, S100A13, S100A16, S100A4, SACS, SAMD1, SAMD11, SANBR, SATB2, SAXO6, SBSPON, SCAMP1, SCARB1, SCCPDH, SCD, SCIN, SCNN1A, SCX, SCYL3, SDE2, SEC16B, SEC23A, SEMA3C, SEMA3F, SEMA5B, SENP7, SERINC5, SERPINA3, SERPINE2, SERTAD1, SESTD1, SETMAR, SFN, SFRP1, SFT2D2, SGCE, SH3BGRL2, SH3BP5L, SH3RF1, SH3YL1, SHANK3, SHH, SHISA4, SHISAL1, SHKBP1, SIAE, SIGIRR, SIPA1L2, SIX5, SKIL, SLC19A2, SLC25A18, SLC25A30, SLC25A40, SLC26A2, SLC26A6, SLC27A1, SLC29A2, SLC2A6, SLC2A9, SLC30A1, SLC35F3, SLC36A4, SLC38A3, SLC39A10, SLC41A1, SLC43A1, SLC45A3, SLC46A3, SLC4A11, SLC6A15, SLC6A6, SLC8A1, SLCO2A1, SLCO3A1, SLIT3, SLITRK2, SLITRK5, SLITRK6, SMAD4, SMARCAD1, SMARCC1, SMC5, SMG7, SMYD2, SMYD3, SNAP47, SNCA, SNED1, SNRPE, SNX14, SNX16, SOAT1, SOBP, SORBS1, SOX13, SOX18, SOX21, SOX4, SP1, SPA17, SPAG17, SPARC, SPAST, SPC24, SPDL1, SPECC1, SPIDR, SPIN4, SPOCK1, SPRTN, SPRY1, SPTB, SPTSSA, SQLE, SREBF1, SREBF2, SRGAP2, SRI, SRP9, SSBP3, SSC5D, SSX2IP, ST3GAL4, ST6GAL1, ST8SIA4, STAMBPL1, STARD13, STARD9, STEAP2, STK26, STK3, STOX1, STX6, STXBP4, SUCO, SULT2B1, SUSD2, SWT1, SYMPK, SYNE2, SYPL1, SYT1, SYT17, SYTL5, TADA1, TAF1A, TAF5L, TANK, TAOK3, TARBP1, TASOR, TBC1D17, TBCD, TBCE, TBX15, TBX19, TCAIM, TCF7, TCTN2, TDRD5, TEAD2, TECR, TENM2, TENT5C, TET1, TFAP2C, TFB2M, TFEB, TGFB2, TGFBI, TGFBR1, TGFBR3, THBS1, THOC2, THRA, THRB, THSD4, THSD7A, TIA1, TIAM1, TIMM17A, TINAGL1, TIPRL, TJP3, TLE1, TLE3, TM4SF1, TM4SF18, TMCO1, TMCO6, TMEM106B, TMEM123, TMEM164, TMEM18, TMEM183A, TMEM218, TMEM238, TMEM44, TMEM63A, TMEM64, TMEM65, TMEM81, TMEM9, TMEM97, TMSB4X, TMTC2, TMTC4, TNC, TNFRSF18, TNFRSF1A, TNS2, TNS4, TOB1, TOMM20, TOR1AIP1, TOR1AIP2, TOX, TOX3, TP53BP2, TP53I11, TP53INP1, TPBG, TPD52L1, TPR, TRAF5, TRAM1L1, TRAPPC6A, TRIB2, TRIM11, TRIM13, TRIM2, TRIM28, TRIM59, TRIM6, TRIQK, TRMT1L, TRPA1, TRPS1, TSC22D1, TSEN15, TSHZ1, TSNAX, TSPAN1, TSPAN14, TSPAN18, TTC13, TTC21B, TTC39A, TTLL7, TUBA1A, TUBA3D, TUBA4A, TUBB3, TUSC1, U2AF1, U2AF2, UAP1, UBE2D1, UBE2T, UCHL5, UCK2, UGT8, UHMK1, UHRF1, UHRF2, ULK2, UNC13D, UNC5C, UNG, UPK3B, UQCC5, UQCRHL, URB2, USPL1, UTP25, UTS2R, VAMP1, VAMP4, VASH2, VDAC1, VEZF1, VGLL3, VKORC1, VSIG10, VWA1, VWDE, WDHD1, WDR26, WHRN, WLS, WNT10A, WNT5A, WNT6, WNT9A, WT1, XPR1, XRCC1, YOD1, YPEL1, YTHDC1, ZBED6, ZBTB1, ZBTB10, ZBTB41, ZBTB44, ZBTB45, ZBTB6, ZC3H11A, ZC3H4, ZCCHC24, ZDHHC14, ZFP36L1, ZFP82, ZKSCAN8, ZMYM2, ZMYND10, ZNF124, ZNF138, ZNF160, ZNF217, ZNF22, ZNF264, ZNF28, ZNF281, ZNF292, ZNF385B, ZNF385D, ZNF395, ZNF462, ZNF467, ZNF468, ZNF469, ZNF496, ZNF497, ZNF525, ZNF532, ZNF550, ZNF551, ZNF567, ZNF576, ZNF587B, ZNF606, ZNF627, ZNF652, ZNF669, ZNF672, ZNF678, ZNF680, ZNF692, ZNF701, ZNF703, ZNF704, ZNF713, ZNF737, ZNF738, ZNF761, ZNF765, ZNF772, ZNF804A, ZNF813, ZNF827, ZNF83, ZNF836, ZNF845, ZNF865, ZNF92, ZSWIM4, ZSWIM5, ZWINT

Column: ADVS-12-e01774-s002.xlsx-Table_S1-Unnamed_5
Genes (1229): A4GALT, AAK1, ABCG1, ABCG2, ABHD11, ABHD4, ABHD5, ABLIM1, ACCS, ACHE, ACOT12, ACOXL, ACP2, ACP7, ACSS1, ACTL10, ACTN2, ADA, ADAM23, ADAP2, ADARB2, ADCK2, ADCK5, ADCY3, ADCY6, ADCY9, ADGRB1, ADGRG6, ADGRL2, ADM, ADRB1, AEBP1, AEN, AFG1L, AGFG2, AHCYL1, AIFM2, AIG1, AJUBA, AKAP13, AKNA, AKT3, ALAS1, ALDH1B1, ALDH1L2, ALDH2, ALG14, ALOX15, ALOXE3, ALS2, ALS2CL, ALX4, AMDHD2, AMIGO2, AMZ1, ANAPC2, ANGPTL4, ANK2, ANKEF1, ANKRD13B, ANKRD33B, ANKRD6, ANO5, ANO9, ANXA1, AP5S1, APMAP, APOL1, APOL2, ARC, ARFGAP1, ARFGEF3, ARFRP1, ARHGAP17, ARHGAP18, ARHGAP39, ARHGAP42, ARHGAP45, ARHGAP9, ARHGDIB, ARHGEF17, ARHGEF28, ARID3B, ARL6IP5, ARMCX4, ARNT2, ARPC4, ARSI, ARSJ, ASAP3, ASB1, ASB8, ASNS, ASPHD1, ASTE1, ATAD3A, ATF3, ATF6, ATG4A, ATG4D, ATG7, ATOSA, ATOSB, ATP10A, ATP6V0D1, ATP6V1D, ATP6V1E2, ATP7B, ATP8B1, ATP8B2, ATP9A, AUTS2, B2M, B4GALNT3, B4GALT4, B4GALT7, BAIAP3, BAK1, BAMBI, BASP1, BCAT1, BCAT2, BCL10, BCL2A1, BCO2, BEX2, BEX4, BHLHE40, BHLHE41, BICDL1, BIRC3, BLTP3A, BMAL2, BMP6, BNIP1, BOP1, BORCS5, BRSK2, BSN, BTN2A1, BTN2A2, BUD31, C11orf24, C12orf43, C14orf132, C17orf107, C19orf25, C1orf52, C2CD2L, C6orf132, C8orf33, C8orf82, CACHD1, CACNB4, CALCA, CALD1, CAMK1, CAMK2N1, CARD11, CARD6, CASKIN1, CASP4, CASTOR1, CATSPERQ, CBARP, CBX4, CBX6, CCDC136, CCDC59, CCDC69, CCDC85C, CCL2, CCN1, CCN2, CCN5, CCND2, CCNO, CD2BP2, CD55, CD63, CD68, CD74, CD82, CD83, CD99L2, CDC34, CDC37, CDC42EP2, CDK15, CDKL5, CDKN1A, CDX2, CEBPA, CEBPB, CENATAC, CENPB, CEP126, CEP170B, CERS4, CFAP300, CFAP57, CFL2, CGN, CGNL1, CHAC1, CHLSN, CHMP6, CHPF, CHRD, CILP2, CKMT2, CLCN4, CLCN7, CLDN1, CLGN, CLIP2, CLIP4, CLTB, CNOT12, COBL, COG1, COL12A1, COL22A1, COL4A3, COL4A4, COL4A5, COL9A3, COMMD5, COMT, CORO1C, CORO6, COTL1, COXFA4L3, CPEB4, CPSF1, CREB3, CREB3L1, CREB5, CRIM1, CRLF1, CRLS1, CRMP1, CRY2, CRYBG2, CSAD, CSDC2, CSF1, CSNK2A1, CSPG5, CTNS, CTSL, CTSV, CXCL16, CXCR6, CYC1, CYFIP2, CYLD, CYP1A1, CYP1B1, CYS1, CYSTM1, DACT2, DAGLA, DAPK1, DBNL, DCBLD1, DCUN1D3, DCXR, DDIT3, DDRGK1, DDX47, DENND3, DERL2, DFFA, DGAT1, DHDDS, DHRS2, DHRS9, DISP2, DLL3, DLL4, DMD, DMKN, DNAAF9, DNAJA4, DNAJC1, DNMT3B, DNTTIP1, DOCK3, DOCK6, DPF1, DPH1, DPYSL4, DRAM1, DRC12, DSCAML1, DTD1, DTX1, DUS1L, DUSP1, DUSP3, DUSP5, DUSP6, DYNC2LI1, DYSF, DZIP3, EBF2, EBI3, EBNA1BP2, EDF1, EEA1, EEF1A2, EEF1D, EFNA3, EFNB1, EGFR, EGR1, EIF4EBP1, EIF5, ELFN2, ELOA, ELOF1, ELOVL2, ELOVL6, ELOVL7, ENG, ENGASE, ENHO, ENTPD6, EPB41L1, EPB41L3, EPHA2, EPHB2, EPPK1, ERAP1, ERI1, ERN1, ERO1A, ESF1, ESRRA, ETV4, EVI5L, EVL, EXOC3L4, EXOSC4, EZR, FAH, FAHD1, FAM107B, FAM110A, FAM110B, FAM120AOS, FAM167A, FAM171A1, FAM174B, FAM219A, FAM222A, FAM241B, FAM43B, FAM53A, FANK1, FASTKD5, FAT4, FBN1, FBXL16, FBXL6, FBXO31, FBXO32, FBXO6, FBXW11, FCGBP, FEZ1, FGF11, FGF2, FGFRL1, FHIP1A, FHL1, FIGN, FILIP1, FILIP1L, FKBP1B, FLG, FLNC, FLYWCH1, FLYWCH2, FMNL1, FN1, FNDC3B, FNIP2, FOSL1, FOXD1, FOXF2, FOXI3, FOXN3, FOXP4, FRMD3, FRMD4B, FRMD5, FSTL3, FUCA1, FUOM, FUT8, FYCO1, FZD4, FZD5, FZD7, G6PC3, GABARAPL1, GADD45A, GAL, GAL3ST1, GALM, GALNT10, GALNT6, GALNT9, GAR1, GAREM2, GARIN2, GARS1, GATA4, GATA6, GATB, GATM, GBP3, GBP4, GBX2, GCC1, GCGR, GCNT2, GDF11, GDF15, GEM, GET3, GET4, GFM2, GFUS, GFY, GGT5, GJA1, GLB1, GLI1, GLI2, GLI4, GLIPR2, GLIS1, GLIS3, GLTP, GMIP, GNA12, GOLGA8N, GOSR2, GOT1, GPAA1, GPAT3, GPATCH1, GPATCH3, GPCPD1, GPR137, GPR157, GPR50, GPRASP1, GPRC5A, GPRC5B, GPRC5C, GPSM1, GPX3, GRB10, GREB1L, GRHL3, GRIN1, GRINA, GSDME, GSTM3, GUCA1B, GUCY1A1, GUCY1B1, GZF1, H1-2, H2AC11, H2AC6, H2BC12, H2BC4, H4C8, HAAO, HABP4, HAGH, HAP1, HAPLN3, HAS3, HAX1, HBEGF, HCCS, HCN2, HDX, HEG1, HERC6, HES2, HES4, HEXB, HGH1, HHEX, HID1, HIKESHI, HIVEP2, HK2, HLA-A, HLA-B, HMGA1, HMGCL, HMOX1, HOMER2, HOXA1, HPSE, HRH3, HSD17B14, HSF1, HSPA5, HSPB8, HSPG2, HTATIP2, ICAM1, IDH3B, IDS, IFI16, IFI30, IFI35, IFIH1, IFNLR1, IFRD1, IGDCC4, IGF2, IGF2R, IGFBP7, IKZF3, IL11, IL15RA, IL17RA, IL17REL, IL18, IL18BP, IL22RA1, IL27RA, IL32, IL6R, INPP1, INPP4B, INPP5A, INSR, IRF5, IRF8, ISCU, ISG15, ISG20, ISG20L2, ITGA1, ITGA2, ITGA5, ITPA, ITPK1, ITPKA, JAM3, JDP2, JMJD6, JPT1, JRK, KAT14, KCNH2, KCNH4, KCNK15, KCNK6, KCNMB4, KCNQ2, KCTD11, KDM6B, KIAA0319, KIAA0513, KIAA1549, KIF13B, KIF16B, KIF17, KIF1A, KIF1B, KIF7, KIFC2, KIFC3, KIRREL2, KLF8, KLHDC4, KLHDC7B, KLHL21, KLHL29, KLHL30, KLHL4, KLHL5, KNDC1, L3MBTL3, L3MBTL4, LACTB, LAMA1, LAMC2, LAMP3, LARGE1, LARP6, LAYN, LBX1, LCMT1, LHFPL6, LHX2, LIMK2, LIPH, LMAN2L, LMTK1, LRATD2, LRP1, LRP10, LRRC14, LRRC20, LRRN2, LSMEM1, LTBP1, LURAP1L, LY6K, LY96, LYNX1, MAF1, MAFA, MAFF, MAFK, MAGED2, MAML3, MAN1B1, MAP1B, MAP1LC3B, MAP1S, MAP2K3, MAP3K10, MAP3K14, MAP4K1, MAPK13, MAPK8IP2, MAPKAPK3, MAPRE3, MARCHF4, MAST4, MATN1, MATN2, MATN3, MAVS, MCM8, MCOLN3, MCTP1, ME1, MED27, MED8, MEGF6, MERTK, METAP1D, METTL22, MFGE8, MFHAS1, MFSD12, MFSD2A, MGARP, MGAT5, MGLL, MID1, MITF, MKX, MMP17, MN1, MOCS1, MOCS2, MOGS, MORC4, MOSMO, MOSPD1, MPP1, MPP3, MROH1, MRPL46, MRPS11, MRPS18C, MRPS26, MRPS6, MSI1, MSRB1, MSX1, MT-ND6, MT1F, MTAP, MTFP1, MTMR14, MTMR8, MTO1, MTUS1, MUC5AC, MUL1, MYCBPAP, MYEOV, MYL9, MYO10, MYO7A, MYPN, N4BP3, NAA20, NABP1, NACAD, NAGLU, NAGPA, NANOS3, NANP, NAPB, NAV2, NBPF26, NCCRP1, NCDN, NCEH1, NCKAP5L, NCR3LG1, NDOR1, NDRG1, NDRG4, NDUFV1, NEDD4L, NEFH, NEK3, NEO1, NF2, NFAM1, NFE2L3, NFKB2, NFKBIA, NFKBIB, NFKBIE, NGFR, NHERF2, NIBAN1, NIT1, NKAP, NKIRAS2, NKX2-8, NKX6-2, NLRC5, NOCT, NOMO1, NOTCH2NLA, NOTCH2NLB, NOTCH3, NPHS1, NPTX1, NPTXR, NQO2, NRBP2, NRIP3, NRSN2, NSFL1C, NSMF, NTNG2, NTS, NTSR1, NUPR1, NXT1, ODC1, OGFR, OLR1, OPHN1, OPLAH, OPTN, OSBPL3, OSBPL5, OSGIN1, OSGIN2, OST4, OXCT1, P4HA2, PABPC1L, PAG1, PAK6, PALD1, PANK2, PANX2, PAPLN, PAQR5, PARP10, PCDHA11, PCDHAC2, PCDHGC3, PCED1A, PCK2, PCTP, PCYT1A, PDE10A, PDE4DIP, PDGFC, PDRG1, PDX1, PELO, PEX12, PEX6, PFDN2, PGPEP1, PHF21B, PHGDH, PHLDB3, PI4KB, PICK1, PIGH, PIGL, PIK3AP1, PIK3CD, PIM3, PINK1, PISD, PJA1, PKD1L2, PKDCC, PKP2, PLAAT3, PLAU, PLCB4, PLCG2, PLD1, PLEC, PLEK2, PLEKHB1, PLEKHG1, PLEKHH2, PLEKHO2, PLPP4, PLXNA1, PMVK, PNMA2, PNPO, POFUT2, POLDIP2, POLR2J3, POLR3D, POLR3E, POLR3F, POMGNT2, PPARA, PPID, PPL, PPM1B, PPM1K, PPP1R15A, PPP1R16A, PPP1R3B, PRCC, PRDX5, PREB, PREPL, PRKAB2, PRKAR1B, PRKCA, PRNP, PROCR, PROM1, PROSER2, PRPS1, PRR35, PRSS22, PSAT1, PSMD3, PSMF1, PSTPIP2, PTCH2, PTK6, PTPRH, PTPRJ, PTPRK, PTPRM, PTPRU, PTX3, PUF60, PUSL1, PXK, PYGB, PYGL, QPCT, QRICH2, RAB11FIP5, RAB17, RAB27A, RAB36, RAB39B, RAI14, RANGAP1, RAP1GAP, RASGRP3, RASL10B, RASSF8, RBBP9, RBCK1, RBM19, RBMS2, RBP7, RCAN1, RCN1, RECQL4, RELT, RETREG1, RFFL, RFNG, RGCC, RGPD8, RGS10, RGS20, RGS9BP, RHOQ, RHPN1, RIC3, RILPL1, RIMBP3, RIMS3, RIMS4, RIN2, RIPOR1, RIPOR3, RMDN3, RNF10, RNF144B, RNF19B, RNF215, RNF24, RNF25, RNF43, ROBO3, RP2, RPL26L1, RPL8, RPS6KA4, RPS6KB2, RPTOR, RRAD, RRAGD, RRAS2, RTCA, RTL5, RWDD1, SACK1G, SAMD4A, SAMD9L, SAMHD1, SARS1, SASH1, SAT2, SBDS, SCARF2, SCNN1B, SCNN1G, SCRT1, SDK1, SDK2, SDSL, SEC23B, SECTM1, SEL1L3, SELENOM, SELENOV, SEMA7A, SERPINB8, SERPINE1, SERPINH1, SESN2, SFXN2, SFXN3, SGTB, SH2D5, SH3BGRL3, SH3RF2, SH3RF3, SHARPIN, SHE, SHISA8, SHROOM1, SHROOM2, SHROOM3, SIL1, SINHCAF, SIRPA, SIRT7, SLAIN1, SLC12A8, SLC17A5, SLC1A4, SLC22A15, SLC22A23, SLC22A31, SLC23A2, SLC25A33, SLC2A1, SLC33A2, SLC35F6, SLC39A4, SLC3A1, SLC45A4, SLC52A2, SLC52A3, SLC5A3, SLC66A1, SLC6A9, SLC7A11, SLC7A2, SLC7A8, SLC8B1, SLC9A7, SLCO1B3, SLFN5, SLFNL1, SMAP2, SMG5, SMO, SMPD1, SMUG1, SNAI2, SNPH, SNRPB, SNRPB2, SNTA1, SNX21, SNX25, SNX5, SOCS2, SORBS3, SOX8, SP140L, SPAG1, SPART, SPEG, SPHK1, SPINT1, SPIRE1, SPMIP4, SPNS1, SPNS2, SPRED2, SQSTM1, SRPX2, SRXN1, SSH2, SSPN, ST14, STARD10, STC2, STK31, STK32B, STK36, STOM, STX18, STX3, STX4, STYK1, SUSD4, SUSD6, SVIL, SWI5, SYBU, SYDE1, SYDE2, SYNE3, SYT9, SYTL2, TADA2B, TAF13, TAGLN2, TAPBPL, TBC1D12, TBC1D13, TBC1D20, TBC1D9, TCAF2, TCHH, TEKTIP1, TENT5B, TERF2IP, TESK1, TFE3, TFPI, TGM2, THBD, THEM6, THSD1, TIGD7, TIMM10, TIMM44, TINCR, TMEM106A, TMEM115, TMEM120B, TMEM121B, TMEM132E, TMEM156, TMEM175, TMEM192, TMEM198, TMEM200C, TMEM233, TMEM234, TMEM25, TMEM255A, TMEM51, TMEM86A, TMEM98, TMIE, TMPRSS2, TMX4, TNFAIP2, TNFRSF10B, TNFRSF1B, TNFRSF9, TNIP1, TNRC6C, TONSL, TOP1MT, TPM2, TPMT, TPPP, TPRN, TPSB2, TPST2, TRAF1, TRAF2, TRAFD1, TRIB1, TRIB3, TRIM14, TRIM16, TRIM21, TRIM25, TRIM56, TRIM66, TRMT1, TRMT6, TRNP1, TRO, TRPV2, TSC22D2, TSC22D3, TSC22D4, TSHZ3, TSNARE1, TSSC4, TTC39C, TTYH2, TUB, TUBB2A, TUBE1, TXNRD1, UAP1L1, UBOX5, UBXN11, ULBP1, ULBP2, ULBP3, UNC13A, UNC13B, UNC5B, UNKL, UPP1, UQCC1, UROD, USP18, USP2, USP35, USP40, VEGFC, VEPH1, VGF, VIT, VPS18, VPS28, VSIR, VSTM2L, WARS1, WDR19, WDR74, WDR97, WIPF3, WNK2, WNT4, WNT7B, WSB1, WSCD1, WWC3, YARS1, YRDC, ZBTB17, ZBTB48, ZC2HC1C, ZC3H12C, ZC3H3, ZC3H7B, ZCCHC3, ZCCHC9, ZDHHC11, ZDHHC7, ZFAND2A, ZFAND3, ZFP41, ZFP92, ZFTRAF1, ZFYVE19, ZFYVE27, ZFYVE28, ZHX1, ZNF165, ZNF185, ZNF274, ZNF275, ZNF319, ZNF337, ZNF343, ZNF346, ZNF391, ZNF512B, ZNF516, ZNF593, ZNF608, ZNF620, ZNF622, ZNF623, ZNF641, ZNF674, ZNF696, ZNF7, ZNF853, ZP3, ZYX
